Paper: PMC10657414
Gene lists read by software from the paper's tables and supplementary files (Rummagene). Names were converted to human gene symbols, whatever the organism studied; row order is not kept.

Column: 41467_2023_43113_MOESM3_ESM.xlsx-MGG4-Co_up_with_FBL
Caption: expressed genes showed a similar enrichment result as FBL (Fig. 2j and Supplementary Data **1**)  Supplementary Data 1
Genes (159): ARHGAP31 HOMEZ CPEB2 KITLG SPIRE2 ISG15 SCN4B PLAAT3 NRP2 EFNB2 CYP2U1 ZMAT1 NXF1 CEP170B SLC38A7 PI4K2A CYFIP2 IFIH1 SLC30A1 ITPKB ANKRD6 UNC80 SESN2 BFSP1 SRSF8 FOSL1 DDX60 SHFL LONRF2 MAPK8IP2 MRAS LGALS9 MFSD6 ENC1 NTRK2 RGMA CBLN1 RNF19A IFRD1 SDK1 BSN PLXNA4 CSTB PCLO TENT5A OSR1 RAB39B HERC5 NEDD9 KCNJ2 SCAMP5 ATP2B2 ZNF596 PSTPIP2 SESN1 BACE1 RTL5 SYBU TAP1 DGKI GABRE SLC47A2 STS MANEAL GOLGA7B MDM2 RDH10 DTX3L CLCN7 PARP14 ZNF239 HIVEP3 ABAT MATN2 PIK3R3 HEY1 LRATD2 ZNFX1 TSPYL2 SYT1 FDXR FAXDC2 PSEN2 APLP1 RND3 SLC16A9 SHROOM1 ZMAT3 RGS6 FRMD5 NMI RPS27L SVEP1 PLK3 TNIK SMOC1 IFIT5 RIMS2 MLC1 NDUFAF8 GRIN2A ASCC3 F8A1 NRP1 CC2D2A TMEM150C MCC ANTXR1 PTX3 SLC9A2 IFI44L CSGALNACT1 KAT2B TP53I3 CYP4V2 PDP1 ARNT2 NFASC TNFAIP3 BHLHE41 A2M AEN NIBAN1 KCNH1 CA2 RASGRP1 IFI35 CPE HAS2 BST2 CDKN1A ID4 ZDHHC14 TP53INP1 ARHGEF7 IFI16 CFAP44 GPC6 SLC1A4 TIGAR TRIM35 RHOJ STAT1 PARP9 SOX21 HDAC9 PTCHD4 PRKAR1B LIMCH1 MT-ND1 PLPPR5 PHLDA3 SCN2A RIGI GLIPR1 BAMBI MT-CO2 S100B JAM2

Column: 41467_2023_43113_MOESM3_ESM.xlsx-MGG4-Co_down_with_FBL
Caption: expressed genes showed a similar enrichment result as FBL (Fig. 2j and Supplementary Data **1**)  Supplementary Data 1
Genes (156): PDGFRB PLA2G3 ARHGAP11A ESCO2 RMI2 DLGAP5 H2BC6 MAD2L1 NCAPH SPC24 CDK1 CDCA5 PIF1 H2BC5 CCNB3 FANCD2 ECT2 RAD54L MCM10 SHCBP1 MXD3 CENPM TUBB GAS2L3 PTTG1 SGO2 H4C8 HJURP DIAPH3 H3C10 H2AC4 ANLN SLC2A3 KIF18B CHTF18 PARPBP H2AC11 DEPDC1B TPX2 SREBF1 CENPI CKAP2L RPS9 ZGRF1 RCN3 RUMY1 NUF2 KIF20A RAD51 RPL3 KIF11 NRM H2AC21 NDC80 BLACAT1 INSIG1 BIRC5 ARHGAP19 TK1 POLQ H1-5 NEK2 CENPA ACBD7 RRM2 H3C2 FGFR4 CDKN3 H4C3 KIF14 NEIL3 MKI67 ERCC6L CDCA3 H2BC17 CDCA8 TUBB2B TTK H2BC11 BUB1 CDC45 DACT3 EME1 CDKN2C ELFN2 DTL ATAD2 KIF20B STK17B H2AC13 RACGAP1 AURKB SNRPA1 NCAPG SMC4 ALDOC RAD51AP1 CCNA2 HMMR DEPDC1 H2BC18 CDT1 HMGB2 MZT1 PRR11 TNFRSF13C PLK4 UBE2C SGO1 KNL1 BCL2L12 H2BC4 EXO1 KIF2C PBK HASPIN INCENP IQGAP3 OIP5 CKS1B PIMREG H3C13 CENPQ CEP55 KIF23 POLD1 ARHGEF39 PLK1 G2E3 KIFC1 DENND3 TMC6 QPCTL CCNB2 CDC25C H2AC8 BORA ASPM CIT CDCA2 NCAPD2 BUB1B SPAG5 KIF18A H4C1 TOP2A CENPH BLM ORC1 SKA1 SPC25 AURKA MYBL2 ESPL1 CENPE CXCL14

Column: 41467_2023_43113_MOESM3_ESM.xlsx-3565-Co_up_with_FBL
Caption: expressed genes showed a similar enrichment result as FBL (Fig. 2j and Supplementary Data **1**)  Supplementary Data 1
Genes (261): FHIT MATN2 FRMD5 REC8 WLS STAT2 SCG2 MARCHF2 GPR161 LRRN2 CDK6 S100B ROBO3 SPARC PLXNA4 CNR1 NINJ1 FOSL2 PIK3R3 EBF4 SLC1A3 GDF15 ZNF862 CYP4V2 ARL4A SLIT1 PTN TTLL3 RETREG1 SYT1 SLC25A29 TP53INP1 LGALS9 GPR158 SDK1 AHNAK2 PCDHB10 CA2 ARVCF TMEM44 FDXR SCN2A TNC ALCAM PARP3 PCDHA9 ADAMTS13 SPAG1 PDP1 TENT5A PALM MVP CPEB2 RGMA AGT PTCHD4 CAPRIN2 NRP2 CHI3L1 ADAMTS9 NDRG4 CYSTM1 LMO2 DKK3 MMP2 SLC47A2 KCNH1 SCN4B IQGAP2 SESN2 IFI44L ARSD HIVEP3 ITGA3 RORA GPC1 TRPM8 RRM2B MRAS UBASH3B MAPK10 CD44 IFIT2 ZMAT1 SYTL4 PHLDA3 APH1B SLC22A17 PARD3B TSPYL2 CHRD ARSA CYP2U1 COL18A1 PCDHA10 DLK1 PSTPIP2 MXD1 ICAM1 IDUA PLAAT3 SVEP1 SOD2 RHOU HAP1 ANXA4 ALK FAM111A TGFA CNTNAP3 APOL6 TRANK1 GRN PCDH1 LAMB2 PLSCR4 MYH7 ATP2B2 PLEKHH2 PBXIP1 ADAMTS2 ABAT PLXNB3 HEY1 FBLN2 LY96 SYBU CPE ENO3 ADGRB2 GSDME HTRA1 GAS6 NLRP1 APC2 SH3BGRL3 APOBEC3F CAV2 TIMP1 RAB6B ZBTB20 SNX10 RASSF8 APOBEC3C RAB15 RIGI PLK3 CRACD TLE4 NRCAM JAG1 LRATD2 CD59 MYO5B KIAA0513 FOS AIG1 PCDHGC5 RFFL C3 TMEM63B IFIT1 KAT2B BTG2 GAP43 ATOSA BTBD19 BCAR3 MCC MBD5 FAM114A1 TCP11L2 EFHC1 SLCO2A1 NOVA2 DGKA HERC5 ARHGEF4 ZNF436 IFIH1 DRAXIN NEDD9 SAMD9 CYFIP2 COL13A1 RPS6KA2 NEK10 MANSC1 SEMA5B TSPAN11 SERPINE1 CNTNAP3B TMEM121B STEAP2 DGKI PLCL2 RAD51D NTN1 RIMS2 DDX60 CDKN1A DNAH6 OPHN1 CACNA1E ITPKB APOL2 LRATD1 OPTN PTX3 INPP5D EFNB2 PGPEP1 VWA5A ZMAT3 BBC3 CDH4 SCD5 CALB1 NACAD MEGF11 C2orf92 GLIS3 GPC6 RNF19A BAALC MDM2 TP53I3 CSPG5 DTX4 FN1 RGS6 CACNB2 PLXNB2 RPS27L SPP1 KIFC2 ID4 PLCE1 PGBD5 PLCXD2 SESN1 APLP1 WDR49 STEAP3 IFIT3 EML6 VANGL2 CSF1 A2M KCNT2 SAT1 CSDC2 BCHE PDZD4 NRP1 NT5E CYBRD1 FAXDC2 NHSL2 WIPI1 NID1

Column: 41467_2023_43113_MOESM3_ESM.xlsx-3565-Co_down_with_FBL
Caption: expressed genes showed a similar enrichment result as FBL (Fig. 2j and Supplementary Data **1**)  Supplementary Data 1
Genes (275): PTTG1 DNA2 EXO1 H1-2 STIL H1-4 KIF11 ESCO2 TUBB4B H2AC6 H4C1 H2AX DDX39A THOC3 PIMREG SPAG5 ORC1 H2BC4 SGO1 TUBA1C PARP2 INSIG1 POLD1 TICRR NCAPG PLA2G3 RRM2 AURKB H2BC18 UBE2S SMC2 CCNA2 CDCA8 CENPN CXCL14 PKN3 HASPIN H2BC17 PTMA KIF14 MKI67 PLK4 CENPA NUDT1 PPP1R1B CDCA4 H3C10 ELOVL6 SHCBP1 BRCA1 KIF20B H2BC26 CENPH AURKA CCT8 CCNB2 MZT1 H4C9 SACK1D E2F2 GNG11 CDCA3 MASTL RACGAP1 CPAP PCLAF MCM8 CKS2 UBE2C ABT1 CCDC85B GTSE1 FASN H4C3 CEP152 DIAPH3 CKS1B HJURP BOLA3 ATAD5 GEN1 WNT7B CDCA2 KIF23 TCP1 H2BC11 ATAD2 KPNA2 DBF4 ZNF273 KIF20A NCAPG2 BIRC5 CENPE HMGB2 CIP2A KIF15 FBXO5 CEP72 H2AC15 DDIAS PBK MRTO4 H2AC21 CCNB1 KIF4A HSPE1 RCC1 NCAPD3 LSM3 FANCD2 ORC6 DLGAP5 MIS18A H3C13 NDC80 H2AZ1 KIFC1 H3C2 RECQL4 DEPDC1 CDC25A GPN3 ZGRF1 H2AC20 WRAP53 SAP30 NET1 H2AC12 VRK1 TRIP13 KNSTRN SNRPG TTK CENPU HILPDA ARHGAP11A HMGB1 PLK1 BUB1 ADA H1-5 PARPBP PGAM1 MCM7 FANCB SLC17A9 GINS3 UQCC3 DTYMK MAD2L1 NEK2 ZWILCH RAD18 CARD10 FIRRM NTHL1 H2AC8 REEP4 ARHGEF39 PRR11 ZNF714 CDC6 HSPD1 SLC7A5 CDC25C CHAF1A NDC1 HMMR CCDC86 DEPDC1B TPX2 CYB5A KNL1 RAD54L CDK1 ANP32E ZNF726 PPIH H2AC13 CEP55 XRCC2 CCDC150 MELK ECT2 SPC24 FBL CKAP2L MYBL2 TOP2A CENPO ANLN SASS6 RFC3 CCNB3 HSP90AB1 PPID NPM1 LYAR DSCC1 KIF22 CHEK2 CDKN3 TAF4B H4C5 CIT H2BC6 CENPM CDC45 ASPM MND1 NCAPD2 H2BC12 GAS2L3 TACC3 SLC29A2 CENPW CENPL H3C1 INCENP CDC20 C1QBP RAD51AP1 CSE1L BLM H2AC4 PRMT2IP POC1A EME1 SKA3 RAPGEF5 CDCA5 CCNF TEDC2 KIF2C ESPL1 REPIN1 POLQ MCM10 SNRPA H2BC13 NOS2 FOXM1 UHRF1 LRR1 KIF18B KIF18A PIF1 SMC4 C18orf54 H2BC15 HIC1 H2AC11 NCAPH ZWINT PFAS GINS4 SGO2 CENPF H4C8 H2BC5 BUB1B DTL TCOF1 PGP ERCC6L ARL16 NUF2 H3C12 ALDOC TUBB TROAP SAPCD2 NUP107 TUBA1B
